Paper: PMC11953391
Gene lists read by software from the paper's tables and supplementary files (Rummagene). Names were converted to human gene symbols, whatever the organism studied; row order is not kept.

Column: 42003_2025_7710_MOESM1_ESM.pdf-3-Unnamed_0
Genes (13): BCAS4, VPS33A, ARHGAP22, ENTR1, MOCOS, FGD6, SH3PXD2B, NFRKB, GOLGA3, PUS1, XYLT2, NPAS2, TESMIN
